Paper: PMC2976073
Gene lists read by software from the paper's tables and supplementary files (Rummagene). Names were converted to human gene symbols, whatever the organism studied; row order is not kept.

Column: grsb-2010-091.nxml--Gene_symbol
Caption: from steers supplemented with HI corn oil levels compared to NONE is shown in **supplementary Table 1**  Additional genes associated with fatty acid synthesis and metabolism that were identified to be differentially expressed in subcutaneous adipose tissues from steers supplemented with HI corn oil levels compared to NONEME3MDH2PDPPDK4PDHBADFPPCCBMCMMCEPKSDHCSDHDACO2PCK2Fru-2,6-P2G6PD6PGDHSCAPSOD2
Genes (16): PCK2, MDH2, SDHC, PDHB, MCEE, PDP1, ME3, SDHD, SCAP, PDK4, PCCB, A4GALT, PLIN2, ACO2, SOD2, G6PD
